Paper: PMC11285711
Gene lists read by software from the paper's tables and supplementary files (Rummagene). Names were converted to human gene symbols, whatever the organism studied; row order is not kept.

Column: v1.xml-Table_2-Gene
Genes (11): FUCA1 PKNOX2 MICAL2 CDH22 P3H2 FAM135B KIAA0513 GBP6 EDAR ADH6 VANGL1

Column: v1.xml-Table_3-Gene
Genes (11): PKNOX2 COL11A2 SETBP1 ADH6 CDH22 EPAS1 TAFA1 KIAA0513 P3H2 GBP6 CELF3

Column: v1.xml-Table_5-Nearest_gene
Genes (14): EGLN1 SPRTN ADH6 ZC3H7B KIF3A TMEM182 EPAS1 NAPG COX7A2L RXRA SFXN1 COQ7 MILR1 M1AP
